Paper: PMC7612120
Source: Rummagene, which extracts columns of genes from supplementary tables. Genes are given as human symbols even where the study used another organism, and not in the table's order.

Column: EMS124573-supplement-Supplementary_Tables.xlsx-9_AFB_Lead_SNPs-Unnamed_21
Caption: Project reference panel in a pooled sample and then stratified the analysis by sex (**Supplementary Tables 1-8**)
Genes (44): TEX14, PRRC2A, HCN1, FREM1, PCDH9, MAML3, MAD1L1, RARB, FOXP2, ESR1, VWC2, SMARCC1, HIVEP2, TCF4, EXD3, DIAPH1, ST3GAL3, SYT14, CRTC2, VAX1, OR13H1, SGCD, TNKS, SDK1, PDE4B, NUP54, JADE2, CABP7, HTT, GPC6, SORCS3, CADM2, NUFIP2, KCNH3, IKZF4, SLF2, DOCK3, HLA-DQA2, IP6K2, NUDT10, BNC2, HS6ST2, ADARB1, CALN1

Column: EMS124573-supplement-Supplementary_Tables.xlsx-15C_CELLECT_AFS-Unnamed_5; EMS124573-supplement-Supplementary_Tables.xlsx-15C_CELLECT_AFS-Unnamed_6
Caption: Project reference panel in a pooled sample and then stratified the analysis by sex (**Supplementary Tables 1-8**)
Genes (84): CTBP2, SOX5, COMMD7, DAGLB, NOCT, TMEM26, NPHS2, RTN4RL1, RHBDL3, HHLA2, CREBZF, ZNF367, ABHD16B, FUBP1, CSMD3, PPM1M, GABRB1, C1QTNF6, GPC6, ZNF654, STAT2, PLA2G15, RAD9B, CELSR3, CABP7, ZFP28, TMTC4, DHODH, DNAJC4, ERI1, ASCC3, EPHA7, CASD1, KLHL32, DLX2, APOLD1, ATAD5, SSBP4, RASSF1, DIAPH3, BAD, TAC1, CKAP4, SHTN1, CENPT, USF2, CENPL, NFIC, DSCAML1, OPCML, CGGBP1, SPAST, CABP1, MIGA1, KIAA1328, NUP160, THAP11, CPNE4, CDK5RAP3, PPARD, ESRRA, CBFA2T2, YIPF4, GINS1, TSHB, PHLPP2, CBX1, AKAP10, SLC26A6, SORCS3, SNTG1, OAZ3, VEGFB, TERF1, STIM2, CAPZA2, C2orf92, CTSB, CNNM2, BRWD1, GPR137, NFATC1, MSL2, RMI1

Column: EMS124573-supplement-Supplementary_Tables.xlsx-15D_CELLECT_AFB-Unnamed_5
Caption: Project reference panel in a pooled sample and then stratified the analysis by sex (**Supplementary Tables 1-8**)
Genes (12): SMARCC1, CACNA2D2, NPAS4, GET3, SYNE1, HIP1R, DCLK1, TWNK, ZBTB20, ZPBP, KLC1, CRYBA1

Column: EMS124573-supplement-Supplementary_Tables.xlsx-15D_CELLECT_AFB-Unnamed_6
Caption: Project reference panel in a pooled sample and then stratified the analysis by sex (**Supplementary Tables 1-8**)
Genes (11): ZBTB20, ZPBP, DCLK1, CRYBA1, SYNE1, SMARCC1, KLC1, HIP1R, NPAS4, CACNA2D2, GET3

Column: EMS124573-supplement-Supplementary_Tables.xlsx-16B_Phenolyzer_results-Unnamed_1
Caption: Project reference panel in a pooled sample and then stratified the analysis by sex (**Supplementary Tables 1-8**)
Genes (127): MCHR2, B3GAT1, PKN2, CASP12, PSAT1, FGFR1, KARS1, AHCYL1, PLD2, CACNA1D, SLIT2, DUSP6, NEGR1, NDUFA8, PARP8, SLC20A2, CUL3, GAD1, PDE1C, SERPINA1, EFNA5, IRF4, ARPC1A, AK5, RUNX1T1, IFT57, CTBP2, POR, CREB3L4, HCK, RPL13, FURIN, DPYD, PRLHR, RAPGEF4, ERBB4, MDH1, PLCZ1, MKRN1, PSMA3, XPO1, CHMP2B, OLFM4, RPTOR, FBXO9, DCC, NCAM1, REL, PDE4D, ISL1, TFAP2B, SUMO1, CNOT4, CAMKMT, AASS, SCN2A, WWOX, CYP17A1, GNG4, RMI1, NBN, MAD1L1, PHLPP2, USP34, PIK3C3, AP1M2, ARHGAP15, SLC44A5, TANK, EXOC4, MAP2K3, GATA4, GRIA1, APC, TRAF3, NPY, ERBB3, MDM4, LEPR, NUP35, GAP43, FOXP1, MAML3, NLRC4, FGF18, E2F1, COX6B1, MEF2C, MAPKAP1, PRKD1, MAT2B, HCRTR2, NRAS, GNAI2, RARB, ANAPC4, POLR1D, NCK2, CTDP1, BDNF, ATP6V0B, ARNT, CGA, DPP4, HNRNPA1, TUBA4A, TNRC6A, BLNK, ARSG, TCF4, PSMC3, WWC1, CENPA, AXIN1, DIAPH3, NR4A2, HACE1, MED27, SMYD2, HSD17B12, INPP5A, ESR1, IQGAP2, TEAD1, MET, BNIP3L, DAB1

Column: EMS124573-supplement-Supplementary_Tables.xlsx-18A_SMR_AFS-Unnamed_1
Caption: Project reference panel in a pooled sample and then stratified the analysis by sex (**Supplementary Tables 1-8**)
Genes (81): TPM3, CCDC24, MED27, ZKSCAN5, GPX1, YIPF4, NRBF2, AS3MT, RAB40C, STAT2, NAA80, PLAGL2, SHTN1, SLC20A2, LRGUK, NPM3, SUOX, RANBP17, SLC26A8, RABGAP1L, SMIM19, POLR1D, COX6B1, DRC4, PPP6C, NPIPA1, WFIKKN1, NDUFAF3, PIP4P2, CILK1, UPK1A, CDH2, FAM167A, PRUNE1, DALRD3, GMPPB, AP3B2, ATG10, ENO4, ERBB3, UNC79, MDH1, PRDX5, MSRA, LTAP1, CKS2, KCNK3, TRIM73, LONRF2, RNF123, TDRKH, ALX3, CNPY2, RPS23, ARPC1B, TCTA, FGFR1, RPS26, WDR24, AMT, BNIPL, SLC39A1, NLRC4, RNF175, UBAP2L, TMEM225B, HMGN4, SOX7, MAML3, ZNF292, CDC42SE1, TOP2B, MGAT3, SPDYE5, HAX1, BORCS7, IRF4, LRRC53, GNGT2, CELF2, DPY19L3

Column: EMS124573-supplement-Supplementary_Tables.xlsx-18A_SMR_AFS-Unnamed_2
Caption: Project reference panel in a pooled sample and then stratified the analysis by sex (**Supplementary Tables 1-8**)
Genes (81): RNF175, RPS23, BORCS7, AS3MT, TRIM73, MGAT3, BNIPL, PLAGL2, POLR1D, ARPC1B, RPS26, ENO4, DALRD3, NRBF2, MED27, AP3B2, RABGAP1L, RAB40C, SUOX, GPX1, TCTA, WDR24, TDRKH, LRRC53, RANBP17, PIP4P2, COX6B1, SMIM19, GNGT2, CDH2, HMGN4, ATG10, IRF4, RNF123, UNC79, LTAP1, LRGUK, KCNK3, FAM167A, YIPF4, GTF2I, STAT2, DPY19L3, CILK1, NDUFAF3, CCDC24, LONRF2, MAML3, UPK1A, SOX7, MDH1, GMPPB, CNPY2, WFIKKN1, TPM3, HAX1, NLRC4, CKS2, AMT, CDC42SE1, ZNF292, SHTN1, NPIPA1, ERBB3, NPM3, POM121C, UBAP2L, ALX3, ZKSCAN5, TOP2B, MSRA, PRUNE1, PRDX5, SLC39A1, TMEM225B, SLC26A8, CELF2, SLC20A2, DRC4, PPP6C, FGFR1

Column: EMS124573-supplement-Supplementary_Tables.xlsx-18B_SMR_AFB-Unnamed_1; EMS124573-supplement-Supplementary_Tables.xlsx-18B_SMR_AFB-Unnamed_2
Caption: Project reference panel in a pooled sample and then stratified the analysis by sex (**Supplementary Tables 1-8**)
Genes (30): ARTN, ZFTRAF1, SUGP2, LTAP1, TEFM, TPM3, ENO4, ATP5MK, RPS26, SUOX, CACNA2D2, PAX8, GPX1, SLC39A1, SEMA4A, LONRF2, PPP1R16A, CCDC24, SHTN1, GDF11, GMPPB, NEIL2, CDK10, FNIP2, CRTC2, CHST10, FAM76B, WNT3, CREB3L4, RNF123

Column: EMS124573-supplement-Supplementary_Tables.xlsx-19A_Gene_Prioritization_AFS-Unnamed_1
Caption: Project reference panel in a pooled sample and then stratified the analysis by sex (**Supplementary Tables 1-8**)
Genes (300): HACE1, CBFA2T2, ERBB3, DENND4B, PRPF3, CADM2, NDUFA8, GPX1, CELSR3, AMPD1, COX6B1, CPNE4, NPIPA1, SPDYE5, FURIN, ZC3H10, SIM1, RHOT2, NEUROD6, CACNA2D2, RASSF1, SERPINA1, GATA4, PLD2, KBTBD2, TDRKH, CAMKV, NFASC, MAML3, TMEM26, TMEM225B, ARNT, DUSP6, LTAP1, POR, RAD54B, MST1R, BRWD1, GNGT2, FAXC, GRIA4, LHX8, PRKD1, SEMA6C, ABHD16B, CDH15, PHLPP2, PIK3C3, AFF3, KCNK3, RIT2, C20orf144, ADAT1, CAV1, PCDH17, SNTG1, SGCD, CDCA7, LMTK1, UPK1A, STAG3, APC, LRRC53, CHRM4, MIGA1, AP3B2, ANXA9, AXIN1, HHLA2, CYP17A1, FHIT, HPS6, MDH1, F2, KIRREL3, ZIC1, RAB40C, NDUFAF3, RPTOR, ZNF654, ADAMTS18, CCSER1, TRAF3, NR1D2, LONRF2, XKR6, RANBP17, USP33, CDC42SE1, WWOX, NRAS, PFN1, UBAP2L, ESR1, WDR24, CCNJ, KCNU1, SDK1, FANCA, ARMH4, COMMD7, IGFLR1, TMEM231, C1orf53, TSHZ2, KLF17, GNAI2, BNIPL, CAPZA2, SCN1A, PHF2, GRIA1, CNNM2, ZIC4, HCRTR2, ANAPC4, PUS10, ZKSCAN5, POM121C, TPM3, NYAP2, DALRD3, PSMC3, FGF18, EXD3, SPAST, JAKMIP3, TCTA, MON1A, LRRTM4, AHCYL1, USP45, COQ10A, CACNA1D, CTDP1, SLC20A2, ZNF292, FDFT1, PRKAR2A, KCNIP1, CSMD3, MET, AMT, DHODH, SP5, TOP2B, ST3GAL3, PCGF6, C3orf62, C17orf58, TERF2IP, ASCC3, DMAP1, FHL2, SLC39A5, PRDM13, FAM167A, MICAL2, NUP210L, CILK1, ZSCAN25, RNF123, CDK5RAP1, C1orf56, LRP1B, CNTN3, ELAVL2, B3GAT1, MYT1, TSHB, EBF2, OPCML, LEPR, DCP2, KCNH8, DENND2C, POFUT1, CCT3, ATP6V0B, MAP2K3, SLC3A1, PRLHR, WFIKKN1, CTBP2, DUXB, SUMO1, PMFBP1, PSMA3, ASIC4, NCAM1, NDUFS3, HCN1, STAT2, PRUNE1, SHTN1, CELF2, IRF4, RPS27, GNAT1, DGKZ, SP4, SKAP1, KMT2B, AS3MT, NAA80, RAPGEF4, OTX1, LRRN2, PUS7, ARPC1B, THRB, PFKFB4, MYBPC3, BNC2, LRATD1, LIN28B, ARID4A, MKRN1, THADA, TFAP2D, ASXL1, BTBD7, SALL3, SPEG, SORCS3, SOX5, PLAGL2, NUP35, SMIM19, RHOA, TFAP2B, ERBB4, HMGN4, BORCS7, PIK3C2G, AP1M2, RAPSN, GPC2, TRIM73, NOVA1, OAZ3, DRC4, CCDC24, TERF1, CGA, SEMA3F, NEIL2, ENO4, SUOX, CNPY2, LRGUK, MSRA, SLC26A6, FOXP2, NLRC4, PKHD1, SHISA9, DIAPH3, RPS26, USF2, ZNF423, MAT2B, ALX3, CAMKMT, BDNF, HAX1, SCAI, CGGBP1, MEF2C, INA, PPP1R3A, NFATC1, UNC79, CTSB, GMPPB, PIP4P2, PLCZ1, GSX1, NCK2, POLR1D, SOX7, RHBDL1, ZNF804A, MED27, E2F1, RMI1, TMEM17, NOCT, GNG4, GTF2I, PPP6C, HTR1F, NXPH2, YIPF4, SLC39A1, FGFR1, XPO1, WDR90, CDH6, FUBP1

Column: EMS124573-supplement-Supplementary_Tables.xlsx-19A_Gene_Prioritization_AFS-Unnamed_2
Caption: Project reference panel in a pooled sample and then stratified the analysis by sex (**Supplementary Tables 1-8**)
Genes (299): FHL2, LRP1B, PKHD1, NR1D2, PMFBP1, KCNK3, MST1R, ESR1, HCRTR2, RAD54B, AS3MT, ADAT1, NFATC1, GPC2, CGGBP1, NCAM1, SLC3A1, BTBD7, MAP2K3, LONRF2, PIP4P2, PCDH17, SLC26A6, ARMH4, USP33, ZNF423, STAG3, CNNM2, MYBPC3, KIRREL3, CAMKV, MAML3, APC, ASCC3, SPDYE5, BORCS7, SOX7, TFAP2B, ZNF292, TPM3, TCTA, C17orf58, PFN1, TMEM26, SLC39A5, CDH6, LTAP1, PRLHR, DENND2C, ZC3H10, DIAPH3, GSX1, TSHB, TERF1, SHTN1, POFUT1, AHCYL1, SCAI, DGKZ, FDFT1, NOCT, CCT3, TSHZ2, CCDC24, MKRN1, KCNIP1, HCN1, CDCA7, ANAPC4, AP3B2, MICAL2, DUSP6, PSMA3, LRRN2, ABHD16B, POR, ASIC4, CTSB, SGCD, RAB40C, SLC39A1, C3orf62, MAT2B, OTX1, CELF2, NUP210L, EXD3, E2F1, C20orf144, MED27, SPEG, WDR90, PHF2, CHRM4, POM121C, POLR1D, MSRA, ALX3, AMPD1, UPK1A, FAXC, PRPF3, TOP2B, KCNH8, COQ10A, ZKSCAN5, RMI1, OPCML, PIK3C3, UNC79, LIN28B, CDH15, ARPC1B, GNAT1, RHBDL1, DALRD3, GPX1, LHX8, XKR6, COX6B1, HAX1, TRIM73, CBFA2T2, SALL3, FGF18, YIPF4, PLAGL2, STAT2, ATP6V0B, NLRC4, BNIPL, WFIKKN1, ST3GAL3, TDRKH, TFAP2D, GNG4, RPS26, DMAP1, FAM167A, RHOT2, GMPPB, AP1M2, PRUNE1, B3GAT1, BDNF, FANCA, SUOX, HTR1F, PUS7, CELSR3, RASSF1, RAPSN, XPO1, AXIN1, NDUFA8, JAKMIP3, C1orf53, NRAS, MYT1, SORCS3, NXPH2, CDK5RAP1, C1orf56, ZNF654, MET, CADM2, LEPR, ARNT, FOXP2, LMTK1, FHIT, CPNE4, SKAP1, BNC2, DCP2, PRDM13, TRAF3, NDUFS3, NPIPA1, IGFLR1, AFF3, TMEM17, PLCZ1, RANBP17, CCSER1, CAV1, SPAST, SHISA9, PRKAR2A, AMT, CAPZA2, PSMC3, ENO4, USF2, DUXB, KBTBD2, GNAI2, MIGA1, CNTN3, DHODH, SP4, SNTG1, PCGF6, CACNA1D, SEMA6C, DRC4, ERBB3, CCNJ, GRIA1, SOX5, NCK2, INA, THADA, CNPY2, RPS27, SCN1A, SERPINA1, CACNA2D2, OAZ3, PUS10, SDK1, CTBP2, NDUFAF3, MEF2C, ANXA9, FURIN, TMEM225B, GNGT2, CYP17A1, PFKFB4, LRGUK, USP45, GTF2I, CILK1, SLC20A2, FUBP1, ADAMTS18, F2, ZSCAN25, WWOX, ASXL1, ERBB4, PPP1R3A, LRATD1, NUP35, GATA4, PIK3C2G, THRB, CDC42SE1, SUMO1, NOVA1, DENND4B, ZNF804A, HPS6, CSMD3, MON1A, NYAP2, CAMKMT, RIT2, CTDP1, MDH1, HACE1, COMMD7, UBAP2L, HHLA2, RHOA, GRIA4, EBF2, RAPGEF4, PHLPP2, RPTOR, CGA, KLF17, ZIC1, RNF123, ELAVL2, LRRTM4, ZIC4, TMEM231, SP5, HMGN4, IRF4, NEIL2, NEUROD6, KMT2B, PRKD1, LRRC53, TERF2IP, SMIM19, PLD2, FGFR1, BRWD1, KCNU1, WDR24, PPP6C, NFASC, SIM1, SEMA3F, ARID4A

Column: EMS124573-supplement-Supplementary_Tables.xlsx-19B_Gene_Prioritization_AFB-Unnamed_1
Caption: Project reference panel in a pooled sample and then stratified the analysis by sex (**Supplementary Tables 1-8**)
Genes (96): RPS27, WNT3, GET3, PPP1R16A, ESR1, STH, SLC39A1, GDF11, RAD51C, DOCK3, SDK1, PRRC2A, CREB3L4, PRKAR2A, CALR, CXCL10, KLC1, KCNH1, TRAF3, HTT, SHTN1, CCDC24, ARTN, SYNE1, NEXN, PCDHB3, NUFIP2, LONRF2, SLC33A2, MTMR4, JUNB, PCDHB2, PML, SLC26A6, LRRC37A2, IQCF3, MKRN1, AFF3, AK5, EXD3, TPM3, RARB, LGSN, FNIP2, RPS26, TWNK, HDAC3, SPPL2C, CRTC2, LINC02210-CRHR1, ATAD5, HCN4, NCKIPSD, FSHB, INSYN1, ARHGAP27, FOXP2, KANSL1, AMT, GPX1, ST3GAL3, ZPBP, USP33, GMPPB, ENO4, QRICH1, RHOA, CACNA2D2, ARHGAP39, SEMA3F, TNKS, RECQL4, SLF2, SUOX, GNAI2, C3orf62, IHO1, ERBB3, TRAIP, CHST10, ATP6V0B, PCDHB1, TEFM, NUP54, MAPT, GIPC2, ZFTRAF1, CRYBA1, C17orf58, MAP4, LTAP1, SMARCC1, CDC42, RNF123, ASCC2, MST1R

Column: EMS124573-supplement-Supplementary_Tables.xlsx-19B_Gene_Prioritization_AFB-Unnamed_2
Caption: Project reference panel in a pooled sample and then stratified the analysis by sex (**Supplementary Tables 1-8**)
Genes (97): PCDHB3, GDF11, C17orf58, GIPC2, LGSN, CREB3L4, INSYN1, CCDC24, SLC33A2, TEFM, IQCF3, AMT, CALR, PCDHB1, RHOA, GPX1, GET3, FOXP2, NUP54, ARHGAP39, SLC39A1, STH, MTMR4, HCN4, DND1, MST1R, GMPPB, SDK1, RNF123, SMARCC1, ENO4, NUFIP2, HTT, QRICH1, SYNE1, KLC1, ESR1, USP33, TPM3, SPPL2C, MAP4, FNIP2, GNAI2, NEXN, LTAP1, RPS27, TNKS, CXCL10, ASCC2, SLC26A6, NCKIPSD, PCDHB2, IHO1, ZPBP, AK5, ATAD5, SUOX, C3orf62, ATP6V0B, PML, ARHGAP27, CRYBA1, WNT3, PRKAR2A, ST3GAL3, EXD3, DOCK3, RAD51C, LRRC37A2, MKRN1, FSHB, CRTC2, SLF2, TRAF3, JUNB, ZFTRAF1, KANSL1, RECQL4, RARB, ARTN, CDC42, LONRF2, CHST10, SHTN1, HDAC3, TRAIP, MAPT, CACNA2D2, TWNK, SEMA3F, KCNH1, RPS26, PRRC2A, PPP1R16A, LINC02210-CRHR1, ERBB3, AFF3

Column: EMS124573-supplement-Supplementary_Tables.xlsx-19C_Gene_Prioritisation_AFSAFB-Unnamed_1
Caption: Project reference panel in a pooled sample and then stratified the analysis by sex (**Supplementary Tables 1-8**)
Genes (362): CDH6, CDC42SE1, SPDYE5, APC, PRUNE1, DENND2C, MKRN1, PCDHB1, CCDC24, PLAGL2, RMI1, SEMA6C, SP5, ARHGAP39, ALX3, CNPY2, LINC02210-CRHR1, CTSB, SP4, PCDH17, WDR90, PIK3C3, AXIN1, SPEG, FNIP2, NPIPA1, WNT3, BTBD7, E2F1, MICAL2, MYBPC3, C3orf62, ASCC2, SYNE1, LRATD1, MET, TRAF3, IGFLR1, ZKSCAN5, HCN4, BRWD1, GMPPB, STAT2, TMEM231, FHL2, MON1A, KBTBD2, CAMKMT, AMPD1, GRIA4, C17orf58, RPS27, WFIKKN1, ZIC4, ESR1, FAM167A, ST3GAL3, GNAT1, PLCZ1, AP3B2, THRB, LRRN2, SLC20A2, CTDP1, SCN1A, TEFM, RANBP17, OTX1, CTBP2, SLC39A5, CDH15, TMEM225B, DALRD3, LHX8, TMEM26, HHLA2, ARHGAP27, MDH1, LRRC53, FAXC, PCDHB2, GNG4, GATA4, HDAC3, SLC39A1, ZNF804A, GNGT2, NEXN, NCKIPSD, ZPBP, RHBDL1, TPM3, CBFA2T2, BORCS7, NDUFS3, TERF2IP, RASSF1, ASXL1, CNTN3, ARTN, ARMH4, DRC4, AMT, BNIPL, AHCYL1, KIRREL3, PCGF6, ASIC4, SGCD, PFKFB4, IRF4, PUS10, HMGN4, PMFBP1, USP45, IQCF3, PRRC2A, SNTG1, EXD3, LRGUK, LGSN, SOX7, PSMC3, ZFTRAF1, LRRC37A2, CDC42, HTT, SIM1, KCNH8, NUP210L, ZNF292, IHO1, WWOX, SDK1, CXCL10, FGFR1, NDUFA8, KCNIP1, TWNK, ZNF423, HACE1, SMIM19, NOCT, NDUFAF3, DUXB, FGF18, SALL3, SERPINA1, USP33, KCNK3, TOP2B, XPO1, AFF3, WDR24, OAZ3, LONRF2, MAP2K3, CACNA1D, PRLHR, FANCA, NR1D2, TCTA, PRPF3, FUBP1, RARB, ARNT, KLF17, FOXP2, PRKD1, COMMD7, MAT2B, POM121C, ERBB4, LEPR, ZIC1, FDFT1, ZC3H10, PIK3C2G, LMTK1, TRAIP, MAP4, PPP1R16A, GPC2, POLR1D, SKAP1, RECQL4, SHTN1, DOCK3, NYAP2, GNAI2, PML, SCAI, GDF11, DHODH, CILK1, CSMD3, C20orf144, PCDHB3, DCP2, SLF2, MYT1, MEF2C, BNC2, ARPC1B, RPTOR, DMAP1, PPP6C, AP1M2, NEUROD6, C1orf56, PHLPP2, PRKAR2A, NCK2, PHF2, LTAP1, CGA, STH, RHOA, HCRTR2, KCNH1, DGKZ, DENND4B, CALR, CAPZA2, RIT2, RAD51C, USF2, CHRM4, CGGBP1, MAPT, RAB40C, CAV1, CNNM2, CACNA2D2, YIPF4, NUFIP2, NUP54, GRIA1, CYP17A1, HCN1, QRICH1, HAX1, SORCS3, ARID4A, C1orf53, SPPL2C, SMARCC1, SPAST, GTF2I, RAPGEF4, B3GAT1, RNF123, NXPH2, DUSP6, ZNF654, TERF1, GSX1, NEIL2, AS3MT, JAKMIP3, TMEM17, RHOT2, UPK1A, CDK5RAP1, TSHZ2, NCAM1, SHISA9, SEMA3F, NUP35, SUMO1, NFATC1, PFN1, SLC3A1, PUS7, AK5, SLC33A2, ENO4, HPS6, RAPSN, STAG3, XKR6, CELF2, TRIM73, GET3, CCT3, MST1R, OPCML, MAML3, ADAT1, EBF2, GPX1, ASCC3, ANXA9, ATP6V0B, HTR1F, CADM2, KCNU1, MTMR4, TFAP2B, ZSCAN25, NRAS, ELAVL2, LRRTM4, NOVA1, JUNB, NFASC, KMT2B, PIP4P2, COX6B1, PKHD1, PSMA3, ADAMTS18, NAA80, DIAPH3, LIN28B, RAD54B, RPS26, POR, SLC26A6, GIPC2, NLRC4, UBAP2L, MIGA1, INSYN1, CHST10, CPNE4, POFUT1, KLC1, SUOX, SOX5, PPP1R3A, UNC79, TFAP2D, CCSER1, CAMKV, TSHB, ERBB3, PLD2, COQ10A, F2, PRDM13, CELSR3, FURIN, CREB3L4, TNKS, KANSL1, CRTC2, MSRA, THADA, FSHB, ATAD5, ABHD16B, TDRKH, MED27, FHIT, CRYBA1, ANAPC4, CCNJ, LRP1B, INA, CDCA7, BDNF

Column: EMS124573-supplement-Supplementary_Tables.xlsx-19C_Gene_Prioritisation_AFSAFB-Unnamed_2
Caption: Project reference panel in a pooled sample and then stratified the analysis by sex (**Supplementary Tables 1-8**)
Genes (362): STAT2, SMARCC1, WWOX, HCRTR2, WDR24, ARTN, FNIP2, C3orf62, PUS7, SOX7, CADM2, DUSP6, ARNT, IQCF3, DENND4B, TFAP2D, CCNJ, LRRC53, PCDH17, PML, NPIPA1, JUNB, INSYN1, CTSB, AMPD1, SEMA6C, RNF123, DHODH, FGF18, FHIT, ASIC4, LIN28B, NXPH2, GRIA4, PCDHB3, MKRN1, PHF2, ASXL1, PLD2, ATP6V0B, TRAF3, KLC1, CGA, MED27, ZFTRAF1, NCKIPSD, MET, HAX1, PPP1R16A, ARHGAP27, CDC42SE1, GNAI2, CNNM2, RPS27, TSHB, NRAS, NDUFA8, TFAP2B, KMT2B, GPX1, SUMO1, NOVA1, SOX5, FOXP2, MST1R, HHLA2, CNTN3, LRRC37A2, KANSL1, RAB40C, TWNK, GRIA1, OTX1, ARHGAP39, CSMD3, SIM1, XPO1, CHRM4, CNPY2, DOCK3, SPEG, LRP1B, TRIM73, LMTK1, ALX3, PSMC3, DCP2, UNC79, POM121C, HTT, SYNE1, RAD51C, NFATC1, ZIC1, QRICH1, PUS10, TEFM, OPCML, CDK5RAP1, CTDP1, BTBD7, ARPC1B, LHX8, SERPINA1, MSRA, DRC4, CXCL10, LEPR, LTAP1, GIPC2, F2, WFIKKN1, HACE1, FGFR1, POLR1D, MAP2K3, USP45, NOCT, ABHD16B, RMI1, RARB, ANXA9, GET3, RIT2, CDC42, BDNF, PIP4P2, ANAPC4, ARID4A, RAPSN, WDR90, C20orf144, DGKZ, SP4, CALR, MAPT, ERBB3, MON1A, FUBP1, NR1D2, PIK3C3, LRRN2, NUP54, PHLPP2, C17orf58, PIK3C2G, COMMD7, CTBP2, DUXB, PPP6C, PRKAR2A, STH, BNIPL, DALRD3, EXD3, USP33, TDRKH, ATAD5, NUP35, DIAPH3, CAMKMT, USF2, NUFIP2, RAPGEF4, IGFLR1, ESR1, DND1, LONRF2, PRLHR, NLRC4, SGCD, MIGA1, TMEM231, XKR6, COQ10A, RHOT2, UPK1A, PRRC2A, FAXC, THRB, WNT3, ELAVL2, CCSER1, THADA, IHO1, PMFBP1, BORCS7, TOP2B, AS3MT, ADAT1, CYP17A1, CDH15, HCN1, GNG4, CACNA1D, INA, ZNF292, SPAST, KBTBD2, NCAM1, PRDM13, CAPZA2, CACNA2D2, NFASC, HMGN4, GDF11, POFUT1, TRAIP, PSMA3, B3GAT1, RPTOR, SEMA3F, KLF17, RAD54B, TERF1, RPS26, SHTN1, FAM167A, CPNE4, SALL3, SDK1, CGGBP1, KCNIP1, SUOX, HPS6, PRUNE1, ASCC3, GNGT2, LINC02210-CRHR1, GMPPB, SORCS3, ZSCAN25, PPP1R3A, PRPF3, GATA4, PCDHB2, ADAMTS18, NYAP2, FHL2, SLC3A1, NDUFS3, NDUFAF3, AP3B2, PCGF6, E2F1, LRRTM4, FANCA, GSX1, PFKFB4, TPM3, SHISA9, SNTG1, BRWD1, CELF2, CCDC24, AMT, TNKS, FDFT1, CAV1, C1orf53, KIRREL3, ZKSCAN5, GTF2I, LRATD1, ZNF654, NEXN, FSHB, ST3GAL3, AXIN1, TSHZ2, ERBB4, CCT3, LRGUK, NCK2, SKAP1, SLC26A6, NEIL2, MEF2C, TMEM225B, GPC2, ASCC2, SLC33A2, CBFA2T2, MAT2B, PKHD1, MAP4, SLC39A5, KCNK3, MAML3, ARMH4, AHCYL1, HCN4, YIPF4, MYT1, ZNF423, OAZ3, RASSF1, RECQL4, PLAGL2, KCNH1, EBF2, COX6B1, KCNH8, SLC39A1, CRYBA1, HDAC3, CELSR3, RHOA, CAMKV, CDH6, ZNF804A, C1orf56, NEUROD6, GNAT1, POR, PLCZ1, CHST10, AFF3, MYBPC3, TERF2IP, IRF4, CRTC2, CILK1, TMEM17, PRKD1, TMEM26, KCNU1, AP1M2, STAG3, HTR1F, SPPL2C, SPDYE5, APC, UBAP2L, RANBP17, SMIM19, SCN1A, NUP210L, RHBDL1, DENND2C, MICAL2, LGSN, ZPBP, PFN1, SCAI, MTMR4, ZC3H10, TCTA, CDCA7, AK5, SLC20A2, ENO4, MDH1, FURIN, BNC2, CREB3L4, DMAP1, PCDHB1, SP5, JAKMIP3, SLF2, ZIC4
